Gene lists read by software from the paper's tables and supplementary files (Rummagene). Names were converted to human gene symbols, whatever the organism studied; row order is not kept.

Genes (5): G6PC1, SLC2A2, PYGM, AGL, PYGL
Column: mmc1.docx-0-Gene_name
Caption: Multimedia component 1

Paper: PMC10308164
